Paper: PMC3707761
Source: Rummagene, which extracts columns of genes from supplementary tables. Genes are given as human symbols even where the study used another organism, and not in the table's order.

Column: 1471-2164-14-458-S4.docx-0-Gene_name
Caption: with an ABI 7500 Real-time Detection System (Applied Biosystems, USA). The primers (Additional file **4**)  Additional file 4: Table S3Q-PCR primers used in this study  Click here for file
Genes (16): MXD4, FTSJ3, MGST1, KPNA2, COL12A1, PSMD12, VPS4B, AGA, NPPB, SREBF1, TYRO3, KIF2A, COL1A2, NTPCR, FOXC1, RET

Column: 1471-2164-14-458.pdf-6-Nearest_Gene
Genes (17): ST8SIA5, TBC1D24, CLINT1, TYRO3, BUB3, PSMD12, PTPN2, COL1A2, MGST1, FTSJ3, NTPCR, OTULINL, KPNA2, KIF2A, SPINK5, PGD, AGA

Column: 1471-2164-14-458.pdf-7-Nearest_Gene; 1471-2164-14-458.nxml--Nearest_Gene
Caption: differential expression (p < 0.05) between the Low and High birds was demonstrated for 1**4**  Relative mRNA abundance in the low and high groupsHighKIF2ATYRO3MGST1NTPCRCOL12A1RETVPS4BNPPBBRSK2FOXC1SREBF1COL1A2PSMD12KPNA2
Genes (9): COL12A1, NPPB, SREBF1, BCL2, VPS4B, FOXC1, MXD4, RET, BRSK2

Column: 1471-2164-14-458.pdf-8-NTPCR
Genes (9): COL12A1, SREBF1, NPPB, PSMD12, BRSK2, COL1A2, RET, VPS4B, FOXC1

Column: 1471-2164-14-458.nxml--Genes
Genes (14): NTPCR, KPNA2, BRSK2, COL1A2, TYRO3, MGST1, PSMD12, NPPB, FOXC1, RET, KIF2A, COL12A1, VPS4B, SREBF1
